Source: Rummagene, which extracts columns of genes from supplementary tables. Genes are given as human symbols even where the study used another organism, and not in the table's order.

Genes (8): EGFR, JAK2, MAPK9, PAK1, ATR, GRK2, ROCK1, PKD1
Column: gku1267.nxml--Unnamed_4
Caption: vitro results are curated into PSP, in vitro results outscore in vivo by 11 **3**  The numbers of non-redundant substrate sites (N) for 100 protein kinases curated into PSP, September 2014ZAP70MetPKCτPKG2PKRBtkDAPK3IRAK1MST2P38β

Genes (11): ROCK2, PAK2, TBK1, FGFR1, HIPK2, PTK2, RPS6KA5, DYRK2, PKN1, MST1, MAPK10
Column: gku1267.nxml--Unnamed_10

Genes (6): PRKG2, IRAK1, DAPK3, STK3, EIF2AK2, ZAP70
Column: gku1267.nxml--Unnamed_12

Paper: PMC4383998
